Paper: PMC8987047
Source: Rummagene, which extracts columns of genes from supplementary tables. Genes are given as human symbols even where the study used another organism, and not in the table's order.

Column: 42003_2022_3271_MOESM4_ESM.xlsx--Supplementary_Data_1_The_top_20_DEGs_in_alcohol-induced_ONFH
Caption: by unbiased clustering (Fig. 2a), canonical markers from DEGs (Fig. 2b and Supplementary Data **1**)  Supplementary Data 1
Genes (485): A2M ACAN ACKR1 ACOT7 ACP5 ACSM3 ACTA2 ADCYAP1 ADGRL4 ADIRF AEBP1 AFF3 AIF1 AKNA ANKRD36C ANPEP ANXA1 APOBEC3G APOC1 APOE AQP1 AQP3 ARAP2 AREG ARID5B ASPM ATM ATP1B3 ATP6V0E1 ATP6V1F ATP6V1G1 AZU1 BANK1 BATF BCL11B BCL2A1 BGLAP BGN BIRC3 BPI BTG1 BTG2 BTNL9 C12orf75 C1QA C1QB C1QC C1orf162 C1orf54 C5AR1 CALD1 CAMP CARD16 CAV1 CCL19 CCL2 CCL20 CCL22 CCL3 CCL3L1 CCL4 CCL4L2 CCL5 CCN2 CCN5 CCR7 CD14 CD163 CD1C CD2 CD24 CD247 CD27 CD36 CD37 CD3D CD3G CD52 CD69 CD7 CD74 CD79A CD79B CD83 CD84 CD8A CD8B CEBPD CEMIP2 CENPF CFD CHI3L2 CHORDC1 CKB CLDN5 CLEC10A CLEC11A CLEC2D CLEC9A CLIC3 CLU CMA1 CMC1 CNOT6L COL10A1 COL11A1 COL14A1 COL18A1 COL1A1 COL1A2 COL2A1 COL3A1 COL4A2 COL6A1 COL6A2 COL6A3 COL9A1 COL9A2 COL9A3 COMP COXFA4L2 COXFA4L3 CPA3 CPE CPNE3 CPVL CREM CRISP3 CRTAM CSF2 CSF3R CST3 CST7 CSTB CTLA4 CTSB CTSD CTSG CTSK CTSL CTSW CTSZ CXCL12 CXCL2 CXCL3 CXCL8 CXCR4 CXCR6 CYBB CYP1B1 CYP4F3 DAPP1 DCN DEFA3 DEFA4 DNAJA1 DNAJB1 DNASE1L3 DST DSTN DUSP1 DUSP2 DUSP4 DUSP5 DUT EBI3 ECRG4 EGFL7 ELANE ENPP1 EPAS1 EREG EZR FABP4 FABP5 FAM107B FAM177A1 FBLN1 FBN1 FCER1A FCGR3A FCGR3B FCN1 FGFBP2 FN1 FOLR2 FOLR3 FOS FOXP3 FPR1 FTL FXYD5 FYN G0S2 G3BP2 GATA2 GCA GCLM GGT5 GNG11 GNLY GPNMB GPR183 GPR65 GPX1 GRN GZMA GZMB GZMH GZMK GZMM H1-5 H2AZ1 H4C3 HAPLN1 HDC HES4 HLA-DMA HLA-DPA1 HLA-DPB1 HLA-DQA1 HLA-DQB1 HLA-DRA HLA-DRB1 HLA-DRB5 HMGB1 HMGB2 HMGN2 HOPX HPGD HPGDS HSP90AA1 HSP90AB1 HSPA1A HSPA1B HSPA6 HSPA8 HSPD1 HSPE1 HSPG2 HSPH1 HTRA1 IBSP ICOS ID2 IDO1 IFI27 IFIT1 IFIT2 IFIT3 IFITM2 IFITM5 IFNG IGFBP4 IGFBP5 IGFBP7 IGLL1 IGLL5 IKZF1 IKZF3 IL1B IL1RN IL2RA IL2RB IL32 IL33R IL3RA IL4I1 IL7R INSIG1 IRF4 IRF7 IRF8 ISG15 ITM2C JCHAIN JDP2 JUN JUND KIT KLF6 KLRB1 KLRC1 KLRD1 KLRF1 KRT86 LAMP3 LCN2 LDHB LEPR LEPROTL1 LGALS2 LGALS3 LGMN LIPA LMNA LST1 LTB LTC4S LTF LUM LY9 LYZ MACF1 MARCKS MARCKSL1 MATK MCAM MDK METRNL MGP MKI67 MMP13 MMP2 MMP8 MMP9 MNDA MPO MS4A1 MS4A2 MS4A6A MS4A7 MT1E MT1F MT1G MT1X MT2A MYH11 MYL9 MYOM2 MZB1 N4BP2L2 NAMPT NCOR2 NCR3 NDUFS8 NFKBID NHERF2 NKG7 NKTR NNMT NOTCH3 NR4A1 NR4A2 ODF2L OLR1 OMD PCLAF PCOLCE PCSK7 PDE4D PDGFRB PECAM1 PENK PGLYRP1 PIK3R1 PLAC8 PLAT PLAUR PLD3 PLD4 PLVAP PODXL POSTN PPP1R14B PRF1 PRG4 PTGDS PTGS2 PTN PTPRC PTTG1 RALGPS2 RAMP2 RASSF4 RBP4 RBP7 REL RESF1 RETN RGS1 RGS10 RGS2 RGS5 RHEX RNASE1 RNASE2 RNF19A RNF213 RORA RRM2 RSAD2 RTKN2 RUNX3 S100A1 S100A12 S100A8 S100A9 S100B S100P SAMSN1 SARAF SAT1 SCN1B SCRG1 SCT SELE SELENOP SERPINB2 SERPINF1 SFRP1 SFRP4 SIGLEC15 SLA SLC18A2 SLC30A1 SLC7A5 SLC9B2 SMC4 SNORC SNX3 SOD2 SPARC SPARCL1 SPIB SPINK2 SPOCK2 SPON2 SPP1 SQSTM1 SRSF2 SRSF7 STAM STEAP4 STMN1 SYNE1 SYNE2 TAGAP TAGLN TBC1D4 TCF4 TCIRG1 TCL1A TGFB1 THBS1 THY1 TIGIT TIMP1 TIMP3 TM4SF1 TNC TNFAIP3 TNFRSF13C TNFRSF18 TNFRSF4 TNFRSF9 TNFSF9 TOP2A TOX2 TPM1 TPM2 TPSAB1 TPSB2 TSC22D3 TTC39C TTN TUBA1B TUBA4A TUBB TXN TYMS TYROBP UTS2 VCAM1 VCAN VPREB1 VPREB3 VWA5A VWF WDFY4 WIF1 XCL1 XCL2 ZFAND2A ZFP36L2
